Paper: PMC12717827
Gene lists read by software from the paper's tables and supplementary files (Rummagene). Names were converted to human gene symbols, whatever the organism studied; row order is not kept.

Column: dddt-19-11187.nxml-Table_1-Compound-Protein_Pairings
Genes (5): BTK, CASP3, MAPK3, NFKB1, PARP1
